Source: Rummagene, which extracts columns of genes from supplementary tables. Genes are given as human symbols even where the study used another organism, and not in the table's order.

Genes (22): BCL2A1, BTG2, CCL3, CCL3L1, CD52, CD83, CXCL8, DUSP2, EGR1, FOLR3, HLA-DRB5, IL1B, MAFB, NAMPT, NFKBIZ, NR4A1, PLAUR, PTGS2, RPS4Y1, SGK1, TMEM176A, TMEM176B
Column: 12890_2024_Article_3475.nxml-Table_4-Gene

Genes (9): ACTB, IL7R, JUN, JUNB, MT-ATP8, NFKBIA, RPS4Y1, TMSB4X, ZFP36
Column: 12890_2024_3475_MOESM1_ESM.docx-1-Gene

Genes (10): GZMA, GZMB, HLA-C, JUN, JUNB, NFKBIA, PRF1, RPS29, RPS4Y1, TXNIP
Column: 12890_2024_3475_MOESM1_ESM.docx-2-Gene

Genes (26): BTG2, CCL3, CCL4, CCL4L2, CD69, CLIC3, DUSP1, FOS, GNLY, IER2, IFNG, JUN, JUNB, KLF6, MT-ATP8, MYOM2, NFKBIA, PPP1R15A, PRF1, RHOB, RPS26, S100B, SPON2, TNF, TSC22D3, ZFP36
Column: 12890_2024_3475_MOESM1_ESM.docx-3-Gene

Genes (8): FOLR3, LGALS2, LILRB2, LYZ, NR4A1, RHOB, TMEM176A, TMEM176B
Column: 12890_2024_3475_MOESM1_ESM.docx-4-Gene

Genes (15): CD69, CD79A, CD83, FOS, HLA-DQA2, IER2, JUN, JUNB, MS4A1, MT-ATP8, RPS10, RPS26, RPS29, TCL1A, TMSB4X
Column: 12890_2024_3475_MOESM1_ESM.docx-5-Gene

Genes (7): CD69, FOLR3, GNLY, LYZ, S100A11, S100A9, TMEM176B
Column: 12890_2024_3475_MOESM1_ESM.docx-6-Gene

Genes (22): CLEC10A, DUSP1, FCER1A, FOS, GPR183, HLA-C, HLA-DRB5, HSP90B1, IER2, IL1B, JCHAIN, JUN, LOC102723407, MT-ATP6, MT-CO2, MT-CO3, MT-CYB, MT-ND4L, MZB1, NR4A1, RGS2, ZFP36
Column: 12890_2024_3475_MOESM1_ESM.docx-7-Gene

Genes (40): ATF3, BCL2A1, BTG2, CCL3, CCL3L1, CCNL1, CD83, CDC42EP3, CST3, DUSP2, EMILIN2, FCGR3A, FOS, G0S2, GADD45B, HLA-DRB5, IER2, IER3, IFI30, IL1B, JUN, LCP2, NFKBIA, NFKBID, NR4A1, NR4A2, PDE4B, PHACTR1, PLAUR, PPIF, PRDM1, PTGS2, REL, SAT1, SGK1, SOD2, SQSTM1, SRGN, UTY, ZFP36
Column: 12890_2024_3475_MOESM1_ESM.docx-8-Gene

Paper: PMC11734329
